Paper: PMC4480805
Gene lists read by software from the paper's tables and supplementary files (Rummagene). Names were converted to human gene symbols, whatever the organism studied; row order is not kept.

Column: ECAM2015-103570.nxml--Biomarkers
Genes (5): IL10, IL1B, IL2, IL4, IL6
